Source: Rummagene, which extracts columns of genes from supplementary tables. Genes are given as human symbols even where the study used another organism, and not in the table's order.

Genes (164): ACACA ACVRL1 ADAR AKT1S1 ANXA1 ANXA7 AR ARAF ATM ATP5PD BAD BAK1 BAP1 BAX BCL2 BCL2L1 BCL2L11 BECN1 BID BIRC2 BRAF BRCA2 CASP7 CASP8 CAV1 CCNB1 CCND1 CCNE1 CD274 CDH1 CDH2 CDK1 CDKN1A CDKN1B CDKN2A CHEK1 CHEK2 CLDN7 COL6A1 COPS5 COX4I1 CTNNB1 DIABLO DIRAS3 DVL3 E2F1 EEF2 EEF2K EGFR EIF4E EIF4EBP1 EIF4G1 ERBB2 ERBB3 ERCC1 ERRFI1 ESR1 ETS1 FASN FN1 FOXM1 FOXO3 G6PD GAB2 GAPDH GATA3 GSK3B GYS1 IGF1R IGFBP2 INPP4B IRS1 ITGA2 ITGB1 JUN KAT2A KDR KIT LCK MAP2K1 MAP2K2 MAPK14 MAPK8 MAPK9 MCL1 MDM2 MET MSH2 MSH6 MTOR MYC MYH11 MYH9 NAPSA NDRG1 NF2 NKX2-1 NOTCH1 NRAS NRG1 PARK7 PARP1 PCNA PDCD4 PDGFRB PDPK1 PEA15 PECAM1 PGR PIK3R1 PMS2 PPIF PREX1 PRKAA1 PRKCD PTEN PTGS2 PTK2 PXN PYGB RAB25 RAD50 RAD51 RAF1 RB1 RBM15 RELA RICTOR RPS6 RPS6KB1 RPTOR SCD SDHA SERPINE1 SETD2 SHC1 SMAD1 SMAD3 SMAD4 SNAI1 SRC SRSF1 STAT3 STAT5A STMN1 SYK TFRC TGM2 TP53 TP53BP1 TSC1 TSC2 TYRO3 UBAC1 UGT1A1 UQCRC2 VDAC1 WWTR1 XRCC1 YAP1 YBX1 YWHAB YWHAE YWHAZ
Column: kcbt-20-01-1504718-s001.xlsx-BxPC3-Significant_changes_in_expression_compared_to_DMSO-treated_cells_are_highlighted_as_follows; kcbt-20-01-1504718-s001.xlsx-MIA-PaCa-2-Significant_changes_in_expression_compared_to_DMSO-treated_cells_are_highlighted_as_follows
Caption: Supplemental Material

Genes (162): ACACA ACVRL1 ADAR AKT1S1 ANXA1 AR ARAF ATM ATP5PD ATR BAD BAK1 BAP1 BAX BCL2 BCL2L1 BCL2L11 BECN1 BID BRAF BRCA2 CASP7 CASP8 CAV1 CCNB1 CCND1 CCNE1 CD274 CDH1 CDH2 CDKN1A CDKN1B CDKN2A CHEK1 CHEK2 CLDN7 COL6A1 COPS5 COX4I1 CTNNB1 DIABLO DIRAS3 DVL3 E2F1 EEF2 EEF2K EGFR EIF4E EIF4EBP1 EIF4G1 ERBB2 ERBB3 ERCC1 ERRFI1 ESR1 ETS1 FASN FN1 FOXM1 FOXO3 G6PD GAB2 GAPDH GATA3 GSK3B GYS1 IGF1R IGFBP2 INPP4B IRS1 ITGA2 ITGB1 JUN KAT2A KDR KIT LCK MAP2K1 MAP2K2 MAPK14 MAPK8 MAPK9 MCL1 MDM2 MET MSH2 MSH6 MTOR MYC MYH11 MYH9 NAPSA NDRG1 NF2 NKX2-1 NOTCH1 NRAS NRG1 PARK7 PARP1 PCNA PDCD4 PDGFRB PDPK1 PEA15 PECAM1 PGR PIK3R1 PMS2 PPIF PREX1 PRKAA1 PRKCD PTEN PTGS2 PTK2 PXN PYGB RAB25 RAD50 RAD51 RAF1 RB1 RBM15 RELA RICTOR RPS6 RPS6KB1 RPTOR SCD SDHA SERPINE1 SETD2 SHC1 SMAD1 SMAD3 SMAD4 SNAI1 SRC SRSF1 STAT3 STAT5A STMN1 SYK TFRC TGM2 TP53BP1 TSC1 TSC2 TWIST2 TYRO3 UBAC1 UGT1A1 UQCRC2 VDAC1 WWTR1 XRCC1 YAP1 YBX1 YWHAB YWHAE YWHAZ
Column: kcbt-20-01-1504718-s001.xlsx-PEA2-Significant_changes_in_expression_compared_to_DMSO-treated_cells_are_highlighted_as_follows
Caption: Supplemental Material

Paper: PMC6343713
